Gene lists read by software from the paper's tables and supplementary files (Rummagene). Names were converted to human gene symbols, whatever the organism studied; row order is not kept.

Genes (10): AURKB CAMKK1 CAMKK2 MET NEK6 PIM2 STK17A STK17B STK38L WEE1
Column: v1.xml-Table_8-Unnamed_0

Paper: PMC7816213
